Paper: PMC8716051
Source: Rummagene, which extracts columns of genes from supplementary tables. Genes are given as human symbols even where the study used another organism, and not in the table's order.

Column: pgen.1009971.s006.xlsx-RTS-B2_iPSC_vs_RTS-B_fibroblast-Gene_refGene
Caption: additional nonsynonymous somatic variants were detected in RTS-B2 and RTS-B3, respectively (S1C Fig and **S1 Table**)  The mutation analysis of RTS-B2 and RTS-B3 iPSCs.(XLSX)  Click here for additional data file
Genes (6): H1-8, COL7A1, ZNF662, RTP2, ASPNAT, STK11IP

Column: pgen.1009971.s006.xlsx-RTS-B3_iPSC_vs_RTS-B_fibroblast-Gene_refGene
Genes (135): H1-8, SNX13, ATAD3C, XIRP2, AFF4, POLH, ZDHHC4, MANBA, GAK, ADAM29, PEX11B, MEGF6, GLB1, DDR1, FAM133B, FAT1, RFX5, ANK2, CD101, FBXO30, DNAH12, DFFA, PDE11A, DNAH11, RAP1A, ASIC4, ANGPTL3, SPATA31H1, PCDHB13, B3GALNT2, SMO, VPS72, POLR3D, MGAM, HTR4, TCERG1, DDAH1, HACE1, TTF2, ATF6, UNC5A, TBX18, BTF3L4, DIS3L2, COL12A1, DHRS9, NAAA, PRAG1, GFPT2, BDP1, GLI3, ENPEP, ZAN, IFI44L, RNF212, PHLDB2, KIAA1549, LRRC72, COL6A5, KLHL2, STX1A, CSF3R, ZNRF2, ABLIM3, ATP1A1, ACTR8, NSUN5, ANKRD31, PPP1R11, KCTD8, NPHP4, RELN, LMAN2, RLF, PLD5, DHX9, PIGY, SLC20A1, INMT, FSIP2, CLASP2, TBC1D8, KIAA1614, PLEKHM2, SPRY1, HPSE, DLK2, GTF2H4, DDX39B, DOP1A, CENPF, INPP5B, MDN1, RHAG, GPR153, DNAH8, FAT4, FAT2, ANAPC10, TBC1D9B, CCDC71, FOXP2, UPP2, PPM1G, RPL14, ACVR2A, MAP7, SRD5A3, SVOPL, SLC22A4, MAP1B, NMI, WNT5A, ITPRID1, ATP13A3, PLG, ADAMTS6, CD28, GHRHR, GPR6, ATF6B, DOCK7, LRP1B, BAZ1B, DTX2, MDC1, TCAIM, NUP153, ESYT2, ZSWIM2, SPICE1, NUDT16, ABRAXAS1, HTR3C, MRPL3
